Source: Rummagene, which extracts columns of genes from supplementary tables. Genes are given as human symbols even where the study used another organism, and not in the table's order.

Genes (6): FABP4, SORBS1, CEBPA, PCNA, CDC25B, YWHAH
Column: bsr-38-bsr20171252.nxml--Name
Caption: PCR device (Applied Biosystem, U.S.A.). Primers used for gene expression analysis are listed in **Table 1**  List of SYBR green primers used in the present studyAdipoQFABP4CEBPAβ-ActinSORBS1CDC25BPCNAYWHAH

Paper: PMC5789155
